Paper: PMC5819680
Gene lists read by software from the paper's tables and supplementary files (Rummagene). Names were converted to human gene symbols, whatever the organism studied; row order is not kept.

Column: 12859_2018_Article_2056.nxml--Gene
Caption: Table **2**  Clinical Utility. Top panel. Gene-specific clinical utilities for the top ten ClinVar genes ranked by number of submitted variants. Bottom panel. Coding, non-coding and combined clinical utility for all ClinVar variants. Pathogenic thresholds for each tool were determined as in Fig. 3BRCA2BRCA1SCN1AMLH1MSH2LDLRDMDATMFBN1CFTRUtility (All ClinVar Variants)CodingNon-codingBoth
Genes (10): SCN1A DMD MSH2 LDLR ATM BRCA1 FBN1 CFTR BRCA2 MLH1
